Paper: PMC3065351
Gene lists read by software from the paper's tables and supplementary files (Rummagene). Names were converted to human gene symbols, whatever the organism studied; row order is not kept.

Column: v1.xml-Table_1-RDH
Genes (5): DHRS3 RDH11 RDH12 RDH5 RDH8
